Paper: PMC8116213
Source: Rummagene, which extracts columns of genes from supplementary tables. Genes are given as human symbols even where the study used another organism, and not in the table's order.

Column: main.nxml--Formulation
Caption: different concentrations of the CPT (0.1–51.2 nM) for various formulations (C1 to C10 respectively) (**Table 2**)  CPT loading (%) of various formulations (C1-C10) with different concentrations of CPTC1C2C3C4C5C6C7C8C9C10
Genes (8): C12orf57, C2, C3, C4A, C5, C6, C7, C9
